Paper: PMC9877087
Gene lists read by software from the paper's tables and supplementary files (Rummagene). Names were converted to human gene symbols, whatever the organism studied; row order is not kept.

Column: 10577_2023_9717_MOESM2_ESM.xlsx-Pearson_s_r-Supplemental_Table_S4_Correlation_table_Values_of_Pearson_s_r_0_90_are_indicated_in_red; 10577_2023_9717_MOESM2_ESM.xlsx-p-value-Supplemental_Table_S4_Correlation_significance_table_Values_of_p_0_05_are_indicated_in_red
Caption: Pearson’s r values. R values with corresponding P values are presented in Supplemental Table **S4**  Supplementary file2 (XLSX 30 KB)
Genes (31): GYG2 P2RY8 GRB10 CD44 AR CD99 PRKX BLCAP BID PAX8 ZRSR2 PLCXD1 PLAGL1 PNPLA4 ACE2 HECW2 CDKN1C ERP27 STS DLK1 NNAT MEST IGF2 KDM6A ABCA1 KDM5C PHLDA2 NAP1L5 OCA2 TUBGCP5 NDN

Column: 10577_2023_9717_MOESM1_ESM.docx-1-Gene
Caption: SULT4A1, and ZFX, was undetectable; the other 35 genes are characterized in Supplemental Table **S1**  Supplementary file1 (DOCX 383 KB)
Genes (13): IGF2 BLCAP AR ABCA1 KDM5C NAP1L5 BID CD99 NDN STS CDKN1C P2RY8 MEST
